Paper: PMC10777066 (part 1 of 6)
Source: Rummagene, which extracts columns of genes from supplementary tables. Genes are given as human symbols even where the study used another organism, and not in the table's order.

Column: main.nxml--Gene
Caption: Table 1. The details of the pathogenic mutations in P-HCM patients are listed in **Table 2**  Identified gene mutations in P-HCM patients enrolled for RNA-seqMYH6MYBPC3TRPM4TNNT2TTNRAF1PTPN11LZTR1NOTCH1
Genes (9): LZTR1 MYBPC3 MYH6 NOTCH1 PTPN11 RAF1 TNNT2 TRPM4 TTN

Column: mmc2.xlsx-M1-Data_S1_The_gene_lists_of_all_the_modules_Related_to_STAR_Methods
Caption: other modules (Figures 1D–1F). The gene lists of all the modules are shown in **Data S1**  Data S1. The gene lists of all the modules
Genes (465): AARS1 ACSM3 ADAP2 ADAR ADORA3 AFG2A AIDA AIM2 ALDH3B1 ANKFY1 ANKRD22 AOAH APOBEC3A APOBEC3F APOBEC3G APOL1 APOL2 APOL3 APOL6 ARHGAP30 ARHGAP9 ASCL2 ASF1A ATF4 ATF5 ATP10A AZI2 B2M BATF2 BATF3 BCL2A1 BIN2 BIRC7 BLZF1 BST2 BTK BTN3A1 BTN3A2 BTN3A3 C19orf38 C1QA C1QB C1QC C1R C1RL C1orf162 C4A C4orf33 C6orf62 CALHM6 CARD11 CARD16 CASP1 CASP4 CASP7 CCDC194 CCL11 CCNK CCR1 CCR5 CD164 CD247 CD300A CD300E CD300LF CD37 CD47 CD52 CD53 CD74 CD86 CDC23 CDCA7 CEACAM1 CEBPG CENPU CHMP5 CIMAP1B CLDN23 CLEC12A CLEC2B CLEC7A CMPK2 CMTR1 CNOT6L CNP CORO1A CRYBB1 CRYBG1 CSF1 CST7 CSTA CTH CTSS CTSW CXCL10 CXCL11 CXCL16 CYSLTR1 CYTIP DAPP1 DDIT3 DDX60 DDX60L DEF6 DENND1C DENND2D DHX58 DLK2 DNAJA1 DNMBP DOCK10 DOCK2 DOK3 DRAM1 DTX3L EIF2AK2 ELF1 EPRS1 EPSTI1 ERAP1 ESPNL ETV7 EXOG FAS FBXO22 FBXO6 FCER1G FCGR1A FCGR3A FCGR3B FCN1 FERMT3 FERRY3 FGD2 FKBP11 FMR1 FNDC3A FPR1 FPR3 GAL3ST4 GANC GAPT GBP1 GBP2 GBP3 GBP4 GBP5 GCH1 GCNT1 GIMAP4 GMIP GOLM1 GTPBP1 GTPBP2 GYG2 GZMB H1-0 H2AC6 H2BC11 H2BC18 H2BC4 H2BC5 H2BC8 H3-7 HACD4 HAPLN3 HAVCR2 HCK HDX HELB HELZ2 HERC5 HERC6 HESX1 HLA-A HLA-C HLA-DOB HSH2D HSPA1A HSPH1 HTATIP2 IARS1 IDH1 IDO1 IFI16 IFI27 IFI35 IFI44 IFI44L IFI6 IFIH1 IFIT1 IFIT2 IFIT3 IFIT5 IFITM1 IFITM3 IGF2BP2 IKBKE IL12A IL12RB1 IL18BP IL1RN IL2RB IL2RG INTS7 IRF1 IRF2 IRF5 IRF7 IRF8 IRF9 ISG15 ISG20 ITGA4 ITGAL ITGB2 ITGB7 KLRF1 KPNA2 LAP3 LAPTM5 LAT2 LCP1 LGALS3BP LGALS9 LILRA5 LILRB1 LILRB2 LY6E LY86 LYN LYSMD2 MARS1 MDK METTL14 MILR1 MLKL MOV10 MRPL42 MRPL50 MT2A MTHFD2 MVP MX1 MX2 MYCBP2 MYD88 MYO1F MYO1G N4BP1 NAMPT NCKAP1L NDC80 NDRG3 NKAPD1 NLK NLRC4 NLRC5 NMI NOD2 NPAT NT5C3A NT5E NUB1 NUPR1 OAS1 OAS2 OAS3 OASL ODF2L OGFR ORC3 P2RY6 PARP10 PARP12 PARP14 PARP8 PARP9 PARVG PATL1 PBDC1 PCK2 PCNX1 PHF11 PHGDH PI4K2B PIK3AP1 PIWIL4 PLA1A PLAAT4 PLAC8 PLEK PLEKHA4 PLIN2 PLSCR1 PML PNPT1 PPARG PRF1 PSAT1 PSD4 PSME1 PSME2 PTK2B PTPN6 PTPRC PUM3 PUS10 PYGL QKI RAB8A RAC2 RB1 RBCK1 RHBDD1 RIC1 RIF1 RIGI RIPOR2 RMI2 RNASE6 RNASEL RNASET2 RNF114 RNF138 RNF149 RNF187 RNF19B RNF213 RPS6KC1 RSAD2 RTP4 RUNX3 SAMD9 SAMD9L SAMHD1 SAMSN1 SARS1 SASH3 SCARB2 SCIMP SCLT1 SECTM1 SELPLG SEPTIN4 SERPINA1 SERPING1 SESN2 SETX SHFL SHISA5 SHMT2 SIDT1 SIGLEC1 SKAP1 SLA SLC15A3 SLC25A28 SLC38A5 SLC7A7 SLC9C1 SLFN12L SLFN13 SLFN5 SMCHD1 SMG7 SMTNL1 SNW1 SNX10 SNX20 SOCS1 SP100 SP110 SP140 SP140L SPATS2L SPI1 SPTLC2 ST14 STAC STAC3 STAT1 STAT2 STIP1 STX17 STXBP2 SUPT3H TAP2 TARS1 TASL TASOR2 TBX21 TCF20 TCN2 TDRD7 TFEC TGS1 THEMIS2 TIMELESS TIPE2 TLDC2 TLE4 TLR2 TLR3 TLR7 TMEM140 TMEM150B TMEM229B TMEM62 TMIGD3 TMPO TNFSF10 TNFSF13B TOP1 TRAFD1 TRANK1 TRIB3 TRIM14 TRIM21 TRIM22 TRIM25 TRIM34 TRIM38 TRIM5 TRIM56 TRIM6 TRIM69 TTC9C TYMP TYROBP UBA7 UBE2D3 UBE2L3 UBE2L6 UNC93B1 USP18 USP25 USP42 UTP6 VAMP8 VAV1 VPS50 VSIG10L VSIG4 WARS1 WAS WDFY1 XAF1 XPO1 XPOT XRN1 YARS1 YEATS2 YIPF6 ZBP1 ZC3HAV1 ZCCHC2 ZNF189 ZNF610 ZNF613 ZNF618 ZNF766 ZNFX1

Column: mmc2.xlsx-M1-Unnamed_1
Caption: other modules (Figures 1D–1F). The gene lists of all the modules are shown in **Data S1**  Data S1. The gene lists of all the modules
Genes (465): AARS1 ACSM3 ADAP2 ADAR ADORA3 AFG2A AIDA AIM2 ALDH3B1 ANKFY1 ANKRD22 AOAH APOBEC3A APOBEC3F APOBEC3G APOL1 APOL2 APOL3 APOL6 ARHGAP30 ARHGAP9 ASCL2 ASF1A ATF4 ATF5 ATP10A AZI2 B2M BATF2 BATF3 BCL2A1 BIN2 BIRC7 BLZF1 BST2 BTK BTN3A1 BTN3A2 BTN3A3 C19orf38 C1QA C1QB C1QC C1R C1RL C1orf162 C4A C4orf33 C6orf62 CALHM6 CARD11 CARD16 CASP1 CASP4 CASP7 CCDC194 CCL11 CCNK CCR1 CCR5 CD164 CD247 CD300A CD300E CD300LF CD37 CD47 CD52 CD53 CD74 CD86 CDC23 CDCA7 CEACAM1 CEBPG CENPU CHMP5 CIMAP1B CLDN23 CLEC12A CLEC2B CLEC7A CMPK2 CMTR1 CNOT6L CNP CORO1A CRYBB1 CRYBG1 CSF1 CST7 CSTA CTH CTSS CTSW CXCL10 CXCL11 CXCL16 CYSLTR1 CYTIP DAPP1 DDIT3 DDX60 DDX60L DEF6 DENND1C DENND2D DHX58 DLK2 DNAJA1 DNMBP DOCK10 DOCK2 DOK3 DRAM1 DTX3L EIF2AK2 ELF1 EPRS1 EPSTI1 ERAP1 ESPNL ETV7 EXOG FAS FBXO22 FBXO6 FCER1G FCGR1A FCGR3A FCGR3B FCN1 FERMT3 FERRY3 FGD2 FKBP11 FMR1 FNDC3A FPR1 FPR3 GAL3ST4 GANC GAPT GBP1 GBP2 GBP3 GBP4 GBP5 GCH1 GCNT1 GIMAP4 GMIP GOLM1 GTPBP1 GTPBP2 GYG2 GZMB H1-0 H2AC6 H2BC11 H2BC18 H2BC4 H2BC5 H2BC8 H3-7 HACD4 HAPLN3 HAVCR2 HCK HDX HELB HELZ2 HERC5 HERC6 HESX1 HLA-A HLA-C HLA-DOB HSH2D HSPA1A HSPH1 HTATIP2 IARS1 IDH1 IDO1 IFI16 IFI27 IFI35 IFI44 IFI44L IFI6 IFIH1 IFIT1 IFIT2 IFIT3 IFIT5 IFITM1 IFITM3 IGF2BP2 IKBKE IL12A IL12RB1 IL18BP IL1RN IL2RB IL2RG INTS7 IRF1 IRF2 IRF5 IRF7 IRF8 IRF9 ISG15 ISG20 ITGA4 ITGAL ITGB2 ITGB7 KLRF1 KPNA2 LAP3 LAPTM5 LAT2 LCP1 LGALS3BP LGALS9 LILRA5 LILRB1 LILRB2 LY6E LY86 LYN LYSMD2 MARS1 MDK METTL14 MILR1 MLKL MOV10 MRPL42 MRPL50 MT2A MTHFD2 MVP MX1 MX2 MYCBP2 MYD88 MYO1F MYO1G N4BP1 NAMPT NCKAP1L NDC80 NDRG3 NKAPD1 NLK NLRC4 NLRC5 NMI NOD2 NPAT NT5C3A NT5E NUB1 NUPR1 OAS1 OAS2 OAS3 OASL ODF2L OGFR ORC3 P2RY6 PARP10 PARP12 PARP14 PARP8 PARP9 PARVG PATL1 PBDC1 PCK2 PCNX1 PHF11 PHGDH PI4K2B PIK3AP1 PIWIL4 PLA1A PLAAT4 PLAC8 PLEK PLEKHA4 PLIN2 PLSCR1 PML PNPT1 PPARG PRF1 PSAT1 PSD4 PSME1 PSME2 PTK2B PTPN6 PTPRC PUM3 PUS10 PYGL QKI RAB8A RAC2 RB1 RBCK1 RGS5 RHBDD1 RIC1 RIF1 RIGI RIPOR2 RMI2 RNASE6 RNASEL RNASET2 RNF114 RNF138 RNF149 RNF187 RNF19B RNF213 RPS6KC1 RSAD2 RTP4 RUNX3 SAMD9 SAMD9L SAMHD1 SAMSN1 SARS1 SASH3 SCARB2 SCIMP SCLT1 SECTM1 SELPLG SEPTIN4 SERPINA1 SERPING1 SESN2 SETX SHFL SHISA5 SHMT2 SIDT1 SIGLEC1 SKAP1 SLA SLC15A3 SLC25A28 SLC38A5 SLC7A7 SLC9C1 SLFN13 SLFN5 SMCHD1 SMG7 SMTNL1 SNW1 SNX10 SNX20 SOCS1 SP100 SP110 SP140 SP140L SPATS2L SPI1 SPTLC2 ST14 STAC STAC3 STAT1 STAT2 STIP1 STX17 STXBP2 SUPT3H TAP2 TARS1 TASL TASOR2 TBX21 TCF20 TCN2 TDRD7 TFEC TGS1 THEMIS2 TIMELESS TIPE2 TLDC2 TLE4 TLR2 TLR3 TLR7 TMEM140 TMEM150B TMEM229B TMEM62 TMIGD3 TMPO TNFSF10 TNFSF13B TOP1 TRAFD1 TRANK1 TRIB3 TRIM14 TRIM21 TRIM22 TRIM25 TRIM34 TRIM38 TRIM5 TRIM56 TRIM6 TRIM69 TTC9C TYMP TYROBP UBA7 UBE2D3 UBE2L3 UBE2L6 UNC93B1 USP18 USP25 USP42 UTP6 VAMP8 VAV1 VPS50 VSIG10L VSIG4 WARS1 WAS WDFY1 XAF1 XPO1 XPOT XRN1 YARS1 YEATS2 YIPF6 ZBP1 ZC3HAV1 ZCCHC2 ZNF189 ZNF610 ZNF613 ZNF618 ZNF766 ZNFX1

Column: mmc2.xlsx-M2-GID
Caption: other modules (Figures 1D–1F). The gene lists of all the modules are shown in **Data S1**  Data S1. The gene lists of all the modules
Genes (1053): ABAT ABCA6 ABCA8 ABCA9 ABHD18 ABHD6 ACADL ACAP1 ACCS ACO1 ACOX1 ACP6 ACSF2 ACTN2 ACTRT3 ADAM11 ADAM9 ADAMTS15 ADAMTS2 ADAMTS3 ADAMTS7 ADAMTSL2 ADCY1 ADD3 ADGRA3 ADGRB2 ADGRD1 ADGRG6 ADGRL2 ADH1B ADM ADRA1A ADRA2A ADRB2 AFF1 AFF3 AGO4 AGT AGTR1 AIFM1 AK3 AKAP3 AKR1C1 ALAS1 ALCAM ALDH1A1 ALDH1B1 ALDH1L1 AMIGO2 AMN1 AMOTL1 ANGEL1 ANGEL2 ANGPT1 ANGPTL7 ANK1 ANKMY2 ANKRD11 ANKRD2 ANKRD34A ANKRD42 ANKRD44 APBA1 APOB APPL2 AQP5 ARB2A AREG ARHGAP15 ARHGAP28 ARHGEF26 ARHGEF9 ARL4D ARL5A ARMCX5 ART4 ARV1 ASB2 ASIC1 ASIP ASPG ASPH ASPNAT ATP8A1 ATP8B4 ATPAF1 AUNIP AXIN2 B3GLCT B4GALT1 BAMBI BBS12 BCHE BCL9 BEST1 BEST3 BEX5 BIRC3 BLTP1 BMP2K BMP7 BMPER BMX BRINP3 BRSK1 BTBD8 BTG1 BTG3 C12orf60 C17orf107 C1GALT1C1L C1QTNF1 C1orf105 C1orf226 C2CD5 C3 C5orf46 C7 CA11 CA13 CABLES1 CABP1 CACNA1D CACNA2D2 CADM2 CAMK1D CAMK2D CAP2 CAPN14 CAPN7 CAPN9 CASP6 CASQ2 CASTOR2 CAV2 CAVIN4 CCDC146 CCDC163 CCDC17 CCDC57 CCDC59 CCDC68 CCDC92 CCL14 CCL16 CCNG1 CCSER2 CD109 CD22 CDC123 CDC14B CDC16 CDCA7L CDH19 CDH2 CDIN1 CDK14 CDK20 CDO1 CDON CEBPD CEL CELSR2 CEP162 CEP19 CEP192 CEP44 CEP63 CEP83 CES4A CFAP45 CFAP58 CFAP77 CFAP96 CFD CFI CGREF1 CHAD CHCHD3 CHD7 CHGB CHL1 CHODL CHRM2 CHRNE CIB2 CIMAP3 CITED2 CLASP2 CLCF1 CLCN6 CLDN12 CLDN18 CLEC4E CLEC5A CLIP4 CLN5 CLTCL1 CMTM5 CNFN CNTFR CNTN1 CNTN3 CNTN4 CNTNAP3 CNTNAP3B CNTNAP3C COBL COG2 COG5 COL13A1 COL28A1 COL4A4 COL4A5 COL4A6 COL6A6 COL7A1 COL9A1 COLEC10 COLQ CORIN CPN2 CPNE5 CPT1A CPXM1 CREB3L1 CRHBP CSGALNACT1 CSRNP1 CST6 CTNNAL1 CTNND2 CWF19L2 CXCL1 CXXC4 CYFIP2 CYP26B1 CYP46A1 CYP7B1 DAAM1 DAPK1 DAPK2 DDR2 DDX39B DDX43 DEK DENND2B DENND4C DGKE DGKI DHCR24 DHFR DHODH DHRS7C DHRS9 DHX15 DIPK2A DKK3 DLD DLG2 DLG3 DLG4 DMC1 DNAI4 DNAJC25 DNAJC6 DNASE1L3 DNER DOCK4 DOP1B DPEP2 DPP4 DPT DPYSL2 DRAM2 DRC10 DRC3 DSC1 DSG1 DSG2 DTWD1 DUOX1 DUSP14 DUSP19 DUSP3 DYNC2H1 DYRK2 EBP EDA EDNRA EEF1AKMT1 EEF2K EFCAB7 EFNA5 EGR1 EIF2AK1 EIF4A1 ELAPOR2 ELMOD1 ELP4 ENAM ENDOU ENOSF1 EPB41L3 EPDR1 EPHA4 EPHA7 EPM2A EPN2 ERBB4 ERC2 ERVMER34-1 ERVW-1 ESRP1 ETV5 EVC2 EXOC8 EXPH5 EYA1 EYA2 F10 FAAH FABP3 FADS1 FAIM2 FAM117A FAM135A FAM181B FAM20A FAM216B FAM228B FAM241B FAM8A1 FAT4 FBLN1 FBLN2 FBLN5 FBXL4 FBXO17 FBXO2 FBXO48 FEZ1 FGD4 FGF14 FGFR4 FGL2 FKBP7 FLNC FLRT2 FOS FOSB FOXC1 FOXN2 FOXO1 FPGT FREM1 FRMD4B FST FZD7 G0S2 GABRA4 GABRB1 GABRB3 GAL3ST3 GALNT15 GALNT8 GAREM1 GARNL3 GAS1 GCK GCNT2 GDNF GDPD1 GFOD1 GFRA1 GIPR GJA5 GLIPR1L1 GLP1R GLP2R GLRX3 GNAL GNAO1 GNB5 GOLGA8A GOT2 GPC4 GPM6A GPR22 GPRASP1 GPRC5D GPX3 GRAMD1B GRAP2 GRIK5 GRIN2C GRK3 GSG1L GSTCD GULP1 GXYLT2 H1-2 H3C6 HBA2 HBB HCN1 HEATR4 HECTD2 HEY2 HIF1A HIF3A HIGD1A HK2 HLA-B HNRNPD HOMER1 HOOK2 HOXA4 HOXB2 HOXB3 HOXB4 HPN HROB HS3ST1 HS3ST3A1 HSD17B11 HSPA5 HSPB7 IBTK ID2 IFNLR1 IFT122 IFT70A IFT81 IGDCC4 IGFBP1 IGSF10 IGSF11 IL15 IL15RA IL18R1 IL1B IL1R1 IL33 IL5RA IL6 IL6R ILDR2 INAFM2 INCA1 INKA2 INPP1 INTS6L INTS8 IP6K3 IRF4 ISCU ITGA10 ITGB8 ITLN2 JAK3 JKAMP KANK1 KBTBD6 KCNA5 KCNA6 KCNIP2 KCNJ3 KCNJ5 KCNK1 KCNK13 KCNK3 KCNMB2 KCNQ3 KCNT1 KCTD1 KIDINS220 KIF1C KIF27 KLHL3 KLHL6 KRCC1 KRT18 L3HYPDH L3MBTL4 LCLAT1 LCN12 LDB2 LDOC1 LGALS4 LGI4 LGR4 LGR6 LIFR LMF1 LMX1B LOC728743 LONRF3 LPAR1 LPAR2 LPAR3 LPAR5 LRATD2 LRCH2 LRMDA LRPPRC LRRC4 LRRC69 LRRK2 LRRN2 LRRN3 LTK LYG1 LYPD6 LYSMD3 MACROD2 MAGIX MANF MAP3K4 MAP3K8 MAP7 MAPDA MAPK14 MAPK4 MAPK8 MAPKBP1 MARCHF6 MARCO MATN2 MATN4 MBD4 MBD6 MBLAC2 MBOAT1 MCC MCCC2 MCHR1 MCOLN3 MCU MCUB MDN1 ME1 MGARP MINDY2 MIOS MIPOL1 MLEC MLF1 MLH3 MLPH MMP19 MMS22L MPC1 MPV17L MRO MRPL23 MRPS30 MSL1 MSS51 MSX2 MT1A MTAP MTCH2 MTERF2 MTF2 MTIF2 MUSTN1 MYBPC1 MYBPHL MYC MYH6 MYL2 MYL4 MYL7 MYLK3 MYLK4 MYOM1 MYOZ1 MYRIP NAALAD2 NACC2 NALF2 NBAS NCKAP5 NCOA7 NCR3LG1 NDNF NDUFS1 NECAP1 NEDD4L NEGR1 NEK10 NEK6 NFASC NFKBIZ NFU1 NFXL1 NGLY1 NIN NKAPL NKX3-1 NLGN1 NLGN3 NMNAT2 NMRK1 NNAT NOAZFP NOS1AP NOSTRIN NPFF NPPA NPW NPY1R NR2F1 NR3C2 NRXN1 NSDHL NSUN7 NTM NTN1 NTN4 NUCKS1 NUDT10 NUP35 ODAD4 OGDH OGFOD1 OIT3 OLFM1 OPA1 ORC6 OSBPL3 OSCP1 OSR1 OTOGL OXCT1 OXNAD1 P2RX5 PAAF1 PABPC5 PAIP1 PAIP2 PALMD PAM PAPPA PATJ PCARE PCDH15 PCDHB14 PCDHGA1 PCDHGA3 PCMTD2 PCOLCE2 PCSK2 PCYOX1L PDCD1 PDE1C PDE2A PDE4B PDE8B PDGFA PDGFC PDGFRA PDIA5 PDLIM5 PDPR PEG10 PEG3 PGBD5 PGM2 PHF8 PHKA1 PHKG1 PHOSPHO2 PHYHD1 PIGL PIK3R4 PIM1 PINLYP PITPNB PKD1L2 PKHD1L1 PKIA PKNOX2 PKP2 PKP4 PLA2G12A PLA2G12B PLA2G5 PLCB1 PLCD1 PLCH1 PLEKHA5 PLEKHA6 PLEKHA7 PLP1 PLVAP PLXNA3 PLXNB3 PM20D1 PMS1 PNMT PNPLA7 POF1B POLG2 POLI POLM PON2 PON3 PPA1 PPARGC1B PPFIBP1 PPIL6 PPP1CC PPP1R1A PPP1R1B PPP1R21 PPP1R3E PPP2R1B PRCD PRDX6 PRELID2 PRKACA PRKAG2 PRKAR2B PRKCA PRKCD PRKG2 PRMT3 PRPH2 PRRG1 PRRG4 PRSS35 PTGDS PTGS1 PTPN3 PTPRF PWWP3A PXK PYGM QRICH2 QSOX1 QTMAN RAB11FIP1 RAB11FIP4 RAB33A RAB34 RAB38 RAB8B RADX RAET1G RALGPS2 RAP1GAP RAPGEF4 RAPSN RARB RARRES1 RASD1 RASGEF1B RASGRP1 RASSF5 RASSF8 RBL2 RBMX RBP5 RBPMS2 RCBTB2 RDH5 REC114 RELN REXO2 RFX2 RFX3 RGN RGS2 RGS9 RHBDL3 RHCE RHNO1 RHOBTB3 RHOU RIBC1 RIOX1 RNF144B RNF157 ROBO3 ROM1 ROPN1L ROR2 RPL3 RPS6KA5 RSL1D1 S100A12 S100A8 SACK1G SALL2 SAMD11 SAMD5 SARDH SAT1 SAXO6 SBK2 SBK3 SCAMP1 SCARA5 SCGN SCT SCTR SEC61A2 SELENOM SELP SEMA3A SENP8 SERPINB1 SFRP5 SFXN1 SGCB SGK1 SGPL1 SGSM1 SH3TC2 SHD SHOX2 SHQ1 SIK1 SIX2 SKAP2 SKIDA1 SLA2 SLAIN1 SLC10A6 SLC11A2 SLC18B1 SLC1A1 SLC1A2 SLC1A4 SLC22A17 SLC25A46 SLC29A2 SLC2A10 SLC2A13 SLC35F1 SLC35G1 SLC39A8 SLC40A1 SLC43A1 SLC49A4 SLC5A12 SLC6A16 SLC7A11 SLC9A7 SLCO5A1 SLIT3 SLN SMAD3 SMAD6 SMAD7 SMAD9 SMIM10L2A SMIM10L2B SNPH SNTB2 SNX22 SNX25 SOCS6 SORBS1 SORCS2 SOSTDC1 SOX5 SP4 SPA17 SPART SPATA22 SPATA6 SPATA7 SPIN4 SPINK9 SPIRE2 SPON1 SRPX SRRM4 SSUH2 ST3GAL1 ST7 ST8SIA1 STAT4 STEAP2 STING1 STK39 STON2 SULT1C4 SUSD4 SYBU SYNPR SYP SYPL2 SYTL4 TAC4 TAF5 TAMM41 TBC1D19 TBC1D24 TBCEL TBL1X TBX20 TBX5 TC2N TCAF1 TCEAL1 TCF21 TCF24 TDP2 TDRD1 TECTA TENM3 TENT5C TESK2 TFPI2 TGFBR2 TGFBR3 TGFBR3L THEM5 THUMPD2 TIAM1 TIFA TIMM21 TIMP3 TIPARP TLCD5 TLE2 TLE6 TLL1 TLX1 TMCC2 TMEFF2 TMEM108 TMEM117 TMEM125 TMEM132C TMEM143 TMEM163 TMEM181 TMEM220 TMEM252 TMEM272 TMEM39A TMEM40 TMEM45A TMEM50B TMEM98 TMOD2 TMSB15C TMT1A TMT1B TMX4 TNFAIP3 TNFRSF10D TNFRSF19 TNFSF4 TNK2 TOB1 TPGS2 TPO TPPP TRABD2B TRAF1 TRAM1L1 TRIM17 TRIM45 TRIM55 TRIT1 TRMT9B TRNP1 TRPC1 TRUB1 TSEN15 TSLP TSPAN2 TSPAN7 TSPAN8 TSSK3 TTLL5 TULP3 TWIST2 UBA3 UBE2G1 UBE2G2 UBE2QL1 UBE3D UBXN10 UGCG ULK4 UNC5CL USB1 USP13 USP31 UST UTS2R VASH2 VPS45 VPS8 VSNL1 VSTM2L VTN WASHC2A WASHC2C WDFY2 WHRN WNT3 WNT5A WSB2 WWP1 XCL1 XPO4 XYLT1 YJU2B ZBTB43 ZDBF2 ZDHHC11 ZDHHC13 ZDHHC15 ZDHHC2 ZDHHC21 ZFAND1 ZFAND4 ZHX2 ZMYND8 ZNF100 ZNF24 ZNF257 ZNF273 ZNF275 ZNF30 ZNF33B ZNF385B ZNF391 ZNF395 ZNF485 ZNF518B ZNF521 ZNF540 ZNF589 ZNF594 ZNF596 ZNF608 ZNF615 ZNF658 ZNF69 ZNF711 ZNF75D ZNF780B ZRANB1 ZSCAN16

Column: mmc2.xlsx-M2-Gene_Name
Caption: other modules (Figures 1D–1F). The gene lists of all the modules are shown in **Data S1**  Data S1. The gene lists of all the modules
Genes (1053): ABAT ABCA6 ABCA8 ABCA9 ABHD18 ABHD6 ACADL ACAP1 ACCS ACO1 ACOX1 ACP6 ACSF2 ACTN2 ACTRT3 ADAM11 ADAM9 ADAMTS15 ADAMTS2 ADAMTS3 ADAMTS7 ADAMTSL2 ADCY1 ADD3 ADGRA3 ADGRB2 ADGRD1 ADGRG6 ADGRL2 ADH1B ADM ADRA1A ADRA2A ADRB2 AFF1 AFF3 AGO4 AGT AGTR1 AIFM1 AK3 AKAP3 AKR1C1 ALAS1 ALCAM ALDH1A1 ALDH1B1 ALDH1L1 AMIGO2 AMN1 AMOTL1 ANGEL1 ANGEL2 ANGPT1 ANGPTL7 ANK1 ANKMY2 ANKRD11 ANKRD2 ANKRD34A ANKRD42 ANKRD44 APBA1 APOB APPL2 AQP5 ARB2A AREG ARHGAP15 ARHGAP28 ARHGEF26 ARHGEF9 ARL4D ARL5A ARMCX5 ART4 ARV1 ASB2 ASIC1 ASIP ASPG ASPH ASPNAT ATP8A1 ATP8B4 ATPAF1 AUNIP AXIN2 B3GLCT B4GALT1 BAMBI BBS12 BCHE BCL9 BEST1 BEST3 BEX5 BIRC3 BLTP1 BMP2K BMP7 BMPER BMX BRINP3 BRSK1 BTBD8 BTG1 BTG3 C12orf60 C17orf107 C1GALT1C1L C1QTNF1 C1orf105 C1orf226 C2CD5 C3 C5orf46 C7 CA11 CA13 CABLES1 CABP1 CACNA1D CACNA2D2 CADM2 CAMK1D CAMK2D CAP2 CAPN14 CAPN7 CAPN9 CASP6 CASQ2 CASTOR2 CAV2 CAVIN4 CCDC146 CCDC163 CCDC17 CCDC57 CCDC59 CCDC68 CCDC92 CCL14 CCL16 CCNG1 CCSER2 CD109 CD22 CDC123 CDC14B CDC16 CDCA7L CDH19 CDH2 CDIN1 CDK14 CDK20 CDO1 CDON CEBPD CEL CELSR2 CEP162 CEP19 CEP192 CEP44 CEP63 CEP83 CES4A CFAP45 CFAP58 CFAP77 CFAP96 CFD CFI CGREF1 CHAD CHCHD3 CHD7 CHGB CHL1 CHODL CHRM2 CHRNE CIB2 CIMAP3 CITED2 CLASP2 CLCF1 CLCN6 CLDN12 CLDN18 CLEC4E CLEC5A CLIP4 CLN5 CLTCL1 CMTM5 CNFN CNTFR CNTN1 CNTN3 CNTN4 CNTNAP3 CNTNAP3B CNTNAP3C COBL COG2 COG5 COL13A1 COL28A1 COL4A4 COL4A5 COL4A6 COL6A6 COL7A1 COL9A1 COLEC10 COLQ CORIN CPN2 CPNE5 CPT1A CPXM1 CREB3L1 CRHBP CSGALNACT1 CSRNP1 CST6 CTNNAL1 CTNND2 CWF19L2 CXCL1 CXXC4 CYFIP2 CYP26B1 CYP46A1 CYP7B1 DAAM1 DAPK1 DAPK2 DDR2 DDX39B DDX43 DEK DENND2B DENND4C DGKE DGKI DHCR24 DHFR DHODH DHRS7C DHRS9 DHX15 DIPK2A DKK3 DLD DLG2 DLG3 DLG4 DMC1 DNAI4 DNAJC25 DNAJC6 DNASE1L3 DNER DOCK4 DOP1B DPEP2 DPP4 DPT DPYSL2 DRAM2 DRC10 DRC3 DSC1 DSG1 DSG2 DTWD1 DUOX1 DUSP14 DUSP19 DUSP3 DYNC2H1 DYRK2 EBP EDA EDNRA EEF1AKMT1 EEF2K EFCAB7 EFNA5 EGR1 EIF2AK1 EIF4A1 ELAPOR2 ELMOD1 ELP4 ENAM ENDOU ENOSF1 EPB41L3 EPDR1 EPHA4 EPHA7 EPM2A EPN2 ERBB4 ERC2 ERVMER34-1 ERVW-1 ESRP1 ETV5 EVC2 EXOC8 EXPH5 EYA1 EYA2 F10 FAAH FABP3 FADS1 FAIM2 FAM117A FAM135A FAM181B FAM20A FAM216B FAM228B FAM241B FAM8A1 FAT4 FBLN1 FBLN2 FBLN5 FBXL4 FBXO17 FBXO2 FBXO48 FEZ1 FGD4 FGF14 FGFR4 FGL2 FKBP7 FLNC FLRT2 FOS FOSB FOXC1 FOXN2 FOXO1 FPGT FREM1 FRMD4B FST FZD7 G0S2 GABRA4 GABRB1 GABRB3 GAL3ST3 GALNT15 GALNT8 GAREM1 GARNL3 GAS1 GCK GCNT2 GDNF GDPD1 GFOD1 GFRA1 GIPR GJA5 GLIPR1L1 GLP1R GLP2R GLRX3 GNAL GNAO1 GNB5 GOLGA8A GOT2 GPC4 GPM6A GPR22 GPRASP1 GPRC5D GPX3 GRAMD1B GRAP2 GRIK5 GRIN2C GRK3 GSG1L GSTCD GULP1 GXYLT2 H1-2 H3C6 HBA2 HBB HCN1 HEATR4 HECTD2 HEY2 HIF1A HIF3A HIGD1A HK2 HLA-B HNRNPD HOMER1 HOOK2 HOXA4 HOXB2 HOXB3 HOXB4 HPN HROB HS3ST1 HS3ST3A1 HSD17B11 HSPA5 HSPB7 IBTK ID2 IFNLR1 IFT122 IFT70A IFT81 IGDCC4 IGFBP1 IGSF10 IGSF11 IL15 IL15RA IL18R1 IL1B IL1R1 IL33 IL5RA IL6 IL6R ILDR2 INAFM2 INCA1 INKA2 INPP1 INTS6L INTS8 IP6K3 IRF4 ISCU ITGA10 ITGB8 ITLN2 JAK3 JKAMP KANK1 KBTBD6 KCNA5 KCNA6 KCNIP2 KCNJ3 KCNJ5 KCNK1 KCNK13 KCNK3 KCNMB2 KCNQ3 KCNT1 KCTD1 KIDINS220 KIF1C KIF27 KLHL3 KLHL6 KRCC1 KRT18 L3HYPDH L3MBTL4 LCLAT1 LCN12 LDB2 LDOC1 LGALS4 LGI4 LGR4 LGR6 LIFR LMF1 LMX1B LONRF3 LPAR1 LPAR2 LPAR3 LPAR5 LRATD2 LRCH2 LRMDA LRPPRC LRRC4 LRRC69 LRRK2 LRRN2 LRRN3 LTK LYG1 LYPD6 LYSMD3 MACROD2 MAGIX MANF MAP3K4 MAP3K8 MAP7 MAPDA MAPK14 MAPK4 MAPK8 MAPKBP1 MARCHF6 MARCO MATN2 MATN4 MBD4 MBD6 MBLAC2 MBOAT1 MCC MCCC2 MCHR1 MCOLN3 MCU MCUB MDN1 ME1 MGARP MINDY2 MIOS MIPOL1 MLEC MLF1 MLH3 MLPH MMP19 MMS22L MPC1 MPV17L MRO MRPL23 MRPS30 MSL1 MSS51 MSX2 MT1A MTAP MTCH2 MTERF2 MTF2 MTIF2 MUSTN1 MYBPC1 MYBPHL MYC MYH6 MYL2 MYL4 MYL7 MYLK3 MYLK4 MYOM1 MYOZ1 MYRIP NAALAD2 NACC2 NALF2 NBAS NCKAP5 NCOA7 NCR3LG1 NDNF NDUFS1 NECAP1 NEDD4L NEGR1 NEK10 NEK6 NFASC NFKBIZ NFU1 NFXL1 NGLY1 NIN NKAPL NKX3-1 NLGN1 NLGN3 NMNAT2 NMRK1 NNAT NOAZFP NOS1AP NOSTRIN NPFF NPPA NPW NPY1R NR2F1 NR3C2 NRXN1 NSDHL NSUN7 NTM NTN1 NTN4 NUCKS1 NUDT10 NUP35 ODAD4 OGDH OGFOD1 OIT3 OLFM1 OPA1 ORC6 OSBPL3 OSCP1 OSR1 OTOGL OXCT1 OXNAD1 P2RX5 PAAF1 PABPC5 PAIP1 PAIP2 PAK6 PALMD PAM PAPPA PATJ PCARE PCDH15 PCDHB14 PCDHGA1 PCDHGA3 PCMTD2 PCOLCE2 PCSK2 PCYOX1L PDCD1 PDE1C PDE2A PDE4B PDE8B PDGFA PDGFC PDGFRA PDIA5 PDLIM5 PDPR PEG10 PEG3 PGBD5 PGM2 PHF8 PHKA1 PHKG1 PHOSPHO2 PHYHD1 PIGL PIK3R4 PIM1 PINLYP PITPNB PKD1L2 PKHD1L1 PKIA PKNOX2 PKP2 PKP4 PLA2G12A PLA2G12B PLA2G5 PLCB1 PLCD1 PLCH1 PLEKHA5 PLEKHA6 PLEKHA7 PLP1 PLVAP PLXNA3 PLXNB3 PM20D1 PMS1 PNMT PNPLA7 POF1B POLG2 POLI POLM PON2 PON3 PPA1 PPARGC1B PPFIBP1 PPIL6 PPP1CC PPP1R1A PPP1R1B PPP1R21 PPP1R3E PPP2R1B PRCD PRDX6 PRELID2 PRKACA PRKAG2 PRKAR2B PRKCA PRKCD PRKG2 PRMT3 PRPH2 PRRG1 PRRG4 PRSS35 PTGDS PTGS1 PTPN3 PTPRF PWWP3A PXK PYGM QRICH2 QSOX1 QTMAN RAB11FIP1 RAB11FIP4 RAB33A RAB34 RAB38 RAB8B RADX RAET1G RALGPS2 RAP1GAP RAPGEF4 RAPSN RARB RARRES1 RASD1 RASGEF1B RASGRP1 RASSF5 RASSF8 RBL2 RBMX RBP5 RBPMS2 RCBTB2 RDH5 REC114 RELN REXO2 RFX2 RFX3 RGN RGS2 RGS9 RHBDL3 RHCE RHNO1 RHOBTB3 RHOU RIBC1 RIOX1 RNF144B RNF157 ROBO3 ROM1 ROPN1L ROR2 RPL3 RPS6KA5 RSL1D1 S100A12 S100A8 SACK1G SALL2 SAMD11 SAMD5 SARDH SAT1 SAXO6 SBK2 SBK3 SCAMP1 SCARA5 SCGN SCT SCTR SEC61A2 SELENOM SELP SEMA3A SENP8 SERPINB1 SFRP5 SFXN1 SGCB SGK1 SGPL1 SGSM1 SH3TC2 SHD SHOX2 SHQ1 SIK1 SIX2 SKAP2 SKIDA1 SLA2 SLAIN1 SLC10A6 SLC11A2 SLC18B1 SLC1A1 SLC1A2 SLC1A4 SLC22A17 SLC25A46 SLC29A2 SLC2A10 SLC2A13 SLC35F1 SLC35G1 SLC39A8 SLC40A1 SLC43A1 SLC49A4 SLC5A12 SLC6A16 SLC7A11 SLC9A7 SLCO5A1 SLIT3 SLN SMAD3 SMAD6 SMAD7 SMAD9 SMIM10L2A SMIM10L2B SNPH SNTB2 SNX22 SNX25 SOCS6 SORBS1 SORCS2 SOSTDC1 SOX5 SP4 SPA17 SPART SPATA22 SPATA6 SPATA7 SPIN4 SPINK9 SPIRE2 SPON1 SRPX SRRM4 SSUH2 ST3GAL1 ST7 ST8SIA1 STAT4 STEAP2 STING1 STK39 STON2 SULT1C4 SUSD4 SYBU SYNPR SYP SYPL2 SYTL4 TAC4 TAF5 TAMM41 TBC1D19 TBC1D24 TBCEL TBL1X TBX20 TBX5 TC2N TCAF1 TCEAL1 TCF21 TCF24 TDP2 TDRD1 TECTA TENM3 TENT5C TESK2 TFPI2 TGFBR2 TGFBR3 TGFBR3L THEM5 THUMPD2 TIAM1 TIFA TIMM21 TIMP3 TIPARP TLCD5 TLE2 TLE6 TLL1 TLX1 TMCC2 TMEFF2 TMEM108 TMEM117 TMEM125 TMEM132C TMEM143 TMEM163 TMEM181 TMEM220 TMEM252 TMEM272 TMEM39A TMEM40 TMEM45A TMEM50B TMEM98 TMOD2 TMSB15B TMT1A TMT1B TMX4 TNFAIP3 TNFRSF10D TNFRSF19 TNFSF4 TNK2 TOB1 TPGS2 TPO TPPP TRABD2B TRAF1 TRAM1L1 TRIM17 TRIM45 TRIM55 TRIT1 TRMT9B TRNP1 TRPC1 TRUB1 TSEN15 TSLP TSPAN2 TSPAN7 TSPAN8 TSSK3 TTLL5 TULP3 TWIST2 UBA3 UBE2G1 UBE2G2 UBE2QL1 UBE3D UBXN10 UGCG ULK4 UNC5CL USB1 USP13 USP31 UST UTS2R VASH2 VPS45 VPS8 VSNL1 VSTM2L VTN WASHC2A WASHC2C WDFY2 WHRN WNT3 WNT5A WSB2 WWP1 XCL1 XPO4 XYLT1 YJU2B ZBTB43 ZDBF2 ZDHHC11 ZDHHC13 ZDHHC15 ZDHHC2 ZDHHC21 ZFAND1 ZFAND4 ZHX2 ZMYND8 ZNF100 ZNF24 ZNF257 ZNF273 ZNF275 ZNF30 ZNF33B ZNF385B ZNF391 ZNF395 ZNF485 ZNF518B ZNF521 ZNF540 ZNF589 ZNF594 ZNF596 ZNF608 ZNF615 ZNF658 ZNF69 ZNF711 ZNF75D ZNF780B ZRANB1 ZSCAN16

Column: mmc2.xlsx-M3-GID
Caption: other modules (Figures 1D–1F). The gene lists of all the modules are shown in **Data S1**  Data S1. The gene lists of all the modules
Genes (886): AATF ABCC1 ABI2 ABI3BP ACAN ACKR2 ACTA2 ACTB ACTG2 ADAM28 ADCY9 AEBP1 AFF4 AFTPH AGO3 AHNAK2 AHR AKAP11 ALDH1L2 ALPK1 AMPD3 ANAPC4 ANKRD28 ANKRD36C ANO6 ANTXR1 ANXA5 AOX1 AP1G1 AP3B1 APLF AQR ARHGAP12 ARHGAP21 ARHGAP32 ARHGAP5 ARHGDIG ARID1A ARID2 ARID4A ARID5B ARL10 ARRDC4 ASAP1 ASH1L ATAD5 ATE1 ATF6 ATF6B ATF7 ATF7IP ATG2B ATP1B1 ATP1B2 ATR ATXN7 ATXN7L1 AURKC B3GALNT2 BAIAP2L2 BAZ2B BBIP1 BBX BCAS3 BCKDHB BCLAF1 BDH1 BEND6 BGN BLTP3B BMS1 BNC2 BNIP2 BOD1L1 BPTF BRAF BRCC3 BRD4 BRD7 BRINP1 BRWD1 BTAF1 C16orf89 C1S C2orf69 C2orf92 CAAP1 CABYR CALD1 CANX CAPN3 CAPRIN1 CARF CARS1 CASP2 CASP8AP2 CATSPER2 CBX5 CCDC122 CCDC14 CCDC158 CCDC171 CCDC181 CCDC186 CCDC190 CCDC191 CCDC200 CCDC30 CCDC6 CCDC7 CCDC80 CCDC81 CCDC82 CCL13 CCL19 CCL26 CCN1 CCN5 CCNE1 CCNH CCNT2 CCSAP CD180 CD28 CD44 CD84 CDC42BPA CDH11 CDK13 CDK5RAP2 CDKN2A CENATAC CEP126 CEP15 CEP152 CEP57L1 CEP95 CEPT1 CFAP44 CFAP69 CFAP97 CFHR3 CHD1 CHD8 CHKA CHPT1 CHRNA3 CKAP2 CKM CLCC1 CLCN3 CLCN5 CLDN11 CLHC1 CLIP3 CLSTN2 CNKSR1 CNST COLGALT2 CP CPAMD8 CPLANE1 CPS1 CPSF6 CPXM2 CRACD CREB3L2 CRYZL1 CSRNP3 CTCF CTXND1 CUL3 CWC22 CWC25 CYFIP1 CYLD CYP3A5 DAB2 DCAF1 DCAF10 DCAF5 DCLRE1C DCUN1D3 DCUN1D4 DDR1 DDX17 DDX20 DDX42 DDX47 DDX5 DDX59 DDX6 DENND4A DET1 DHX36 DHX57 DIS3 DLG1 DLG5 DMTF1 DNAJC11 DNAJC13 DNALI1 DNHD1 DNM1 DOCK11 DOCK7 DOP1A DTNB EDA2R EDEM3 EDIL3 EFCAB13 EFEMP1 EFHC1 EIF2B3 EIF5A2 EMB EMSY ENTPD5 EPB41 EPC1 ERCC6L2 ERMP1 ERO1A ERO1B ERP27 ERV3-1 ESR1 FAM110C FAM120B FAM120C FAM149B1 FAM184A FAM241A FAN1 FANK1 FBXL17 FERMT2 FGFBP2 FIG4 FILIP1L FKTN FMO4 FN1 FNBP4 FNDC1 FNIP1 FOXJ3 FOXP1 FOXP2 FRS2 FSAF1 FUNDC2 G3BP1 GABPB2 GAP43 GBA1 GCC2 GCNA GDAP1 GEM GEMIN6 GEN1 GIT2 GMPS GNB4 GNG8 GNL2 GOLGB1 GP1BA GPATCH11 GPATCH8 GPR135 GPR180 GRIA3 GSTA4 GSTM5 GTF2H1 GUCY1A1 GUF1 HCFC2 HEATR1 HERC2 HGF HGSNAT HIVEP1 HLCS HMGN5 HNRNPA1L3 HNRNPH1 HOOK3 HOXD4 HPD HRH1 HSPBAP1 IFITM2 IFRD1 IGIP IHO1 IL13RA2 IL7R ING2 INHBA INVS IQCN IQGAP1 IRAG1 ITGA8 ITGAX ITGB1BP2 ITIH3 ITPR2 JAK1 JHY KANTR KCNC3 KCNMA1 KIAA1328 KIF2A KIZ KLF10 KLF8 KLHDC1 KLHL42 KMT2E LDAH LENG8 LEO1 LETM2 LGI2 LIG3 LILRB4 LINS1 LIPH LMO3 LMOD1 LNP1 LONRF1 LRCH3 LRRC8B LRRCC1 LRRFIP1 LTN1 LTV1 LUC7L2 LUC7L3 LYRM1 MAF MAN1A2 MAP3K13 MAP7D3 MAPK10 MARF1 MARK1 MBD2 MBD5 MBNL1 MCPH1 MDH2 MED14 METTL18 METTL5 MFAP5 MGA MIA3 MIER3 MINDY3 MKNK1 MKX MMAA MNS1 MOB3B MON2 MORC2 MORN2 MPP7 MRPS15 MRTFB MSANTD2 MSH3 MTERF1 MTM1 MTX3 MYH10 MYH11 MYLK MYO1D MYO5A MYO7A MYO9A NAA16 NAALADL2 NAE1 NAPEPLD NCBP1 NCOA2 NCOA6 NCOR1 NDUFV3 NEB NEK1 NEK5 NEK7 NEO1 NFAT5 NFATC2 NFIL3 NFIX NFX1 NFYB NHLRC3 NHS NIPAL2 NIPBL NKD1 NNT NOCT NOL8 NOL9 NOMO3 NPIPB5 NSL1 NSUN3 NT5DC3 NTMT2 NTRK2 NTRK3 NUFIP1 OCRL ODR4 OFD1 OGA OGT OLR1 OSBPL9 OXSR1 OXTR P2RX3 P2RY14 PABPC1L PAK1 PAK2 PALS1 PAPLN PAPOLG PARD3B PBRM1 PCCA PCDH9 PCDHB3 PCDHB4 PCDHB9 PCGF2 PCGF5 PCMTD1 PDE3B PDHA1 PDK3 PDLIM3 PDP2 PDS5B PDZD8 PDZRN4 PEAK1 PEX26 PFN4 PHACTR4 PHC3 PHIP PIAS1 PIAS2 PICALM PIGB PIGM PIK3C2A PIK3CB PJA2 PJVK PKN2 PLA2G4C PLA2R1 PLBD2 PLCB4 PLEKHH2 PLIN1 PNN POC1B POGZ POLR1A POMZP3 POU2AF3 POU2F1 PPHLN1 PPP1R12A PPP3CA PPP3CB PPP6R3 PRDM10 PRELP PRKAA1 PRKAR1A PRKG1 PRP4K PRPF3 PRPF38B PRPF40A PRRC2C PRUNE2 PSIP1 PSMD5 PTGFR PTPN2 PTPRD PURA PUS3 PUS7L QSER1 RAB10 RAB11FIP2 RAB23 RAB30 RAB31 RAB3A RAB4B RAD52 RALGAPA1 RALGAPB RANBP3L RASA2 RASAL2 RBBP6 RBBP9 RBM24 RBM26 RBM43 RBM6 RBMS3 RERGL RFPL4A RFX7 RGL3 RGS4 RGS7BP RHD RIMKLB RIPK1 RLF RLIM RMDN2 RMND1 RNF180 RNF217 RNF43 RNFT1 RNMT RO60 ROCK2 RPGR RPGRIP1L RPRD2 RRAGD RSF1 RSRC1 RTF1 RTL3 RTL5 RTN4IP1 RUFY2 RUFY3 RUNDC3B RUNX1 RWDD2A RYR3 SACS SALL1 SAR1A SBSPON SC5D SCAF11 SCAF4 SCAF8 SCFD1 SCG2 SCN3B SCN9A SDAD1 SEC23A SEC24A SEC24B SEC62 SEC63 SEMA3C SEMA3D SENP7 SEPTIN6 SERPINA5 SERPINB8 SERPINB9 SERTAD2 SERTAD4 SET SETBP1 SFPQ SFRP2 SH3YL1 SHTN1 SIK2 SIPA1L1 SLC13A4 SLC16A9 SLC25A14 SLC25A16 SLC35B4 SLC38A6 SLC45A3 SLC46A3 SLC4A7 SLC6A1 SLCO2A1 SLITRK6 SLU7 SMAD2 SMC5 SNX18 SNX5 SOCS4 SON SOS1 SOS2 SOX6 SOX9 SPATA18 SPDYA SPMIP4 SRBD1 SREK1 SRGAP1 SRP72 SRSF1 SRSF11 SRSF4 SRSF5 SRSF6 SSC5D SSR1 SSX2IP ST6GAL2 STAM2 STAMBP STK3 STK32A STT3A STX2 STXBP4 SUCLG1 SUCNR1 SUCO SULF1 SULT1C2 SUPT6H SUSD2 SUSD5 SUV39H2 SV2B SYNCRIP SYNJ1 SYTL2 TAF12 TAF3 TAF4 TAOK1 TARBP1 TAS2R5 TBC1D32 TBK1 TBL1XR1 TBX19 TCEAL2 TCF7 TCF7L2 TENT2 THAP1 THAP5 THOC1 THRAP3 THRB THUMPD1 TIMMDC1 TIPE3 TJP1 TLK1 TLR8 TMCC1 TMED2 TMED6 TMED8 TMEM130 TMEM131 TMEM263 TMEM266 TMEM35A TMEM65 TNPO1 TOPORS TP53BP1 TPR TRA2A TRAF5 TRAPPC11 TRAPPC8 TRIM66 TRIP11 TRPS1 TSHZ2 TSPYL2 TSSK4 TTC12 TTC13 TTC14 TTC17 TTC21B TTC3 TTI1 TTLL7 TTPAL TUBA3E TUBB4B TUT7 TVP23C TXLNG TYW5 U2SURP UBA6 UBAP1L UBN2 UBP1 UBXN4 UCHL5 UGGT2 UPF2 UPF3B UQCRC2 UQCRFS1 USF3 USP12 USP34 USP47 USP7 USP8 USP9X USPL1 UTP14A UTP25 UVSSA VAMP1 VAMP2 VAMP4 VCAM1 VCAN VCF1 VCPIP1 VDAC3 VGLL3 VMP1 VPREB3 VPS36 VPS53 WAC WAPL WASHC4 WBP11 WDR12 WDR35 WDR36 WDR44 WFDC2 WIPF2 WNT2B WSB1 XG XYLB YLPM1 YTHDC1 ZBED3 ZBTB1 ZBTB24 ZBTB25 ZBTB35 ZBTB37 ZC3H14 ZC3H8 ZCCHC9 ZCWPW1 ZDHHC6 ZEB2 ZFC3H1 ZFHX3 ZFP1 ZFP2 ZFP3 ZFP62 ZFP69 ZFP82 ZFR ZFYVE16 ZGRF1 ZKSCAN5 ZKSCAN8 ZMAT1 ZMAT3 ZMYM1 ZMYM2 ZMYM4 ZMYND11 ZNF10 ZNF107 ZNF134 ZNF141 ZNF154 ZNF17 ZNF197 ZNF207 ZNF225 ZNF267 ZNF280C ZNF281 ZNF317 ZNF318 ZNF326 ZNF329 ZNF334 ZNF33A ZNF354A ZNF365 ZNF397 ZNF398 ZNF415 ZNF418 ZNF43 ZNF432 ZNF436 ZNF441 ZNF451 ZNF461 ZNF470 ZNF471 ZNF483 ZNF502 ZNF506 ZNF512 ZNF514 ZNF518A ZNF519 ZNF557 ZNF569 ZNF570 ZNF571 ZNF586 ZNF587 ZNF587B ZNF630 ZNF652 ZNF654 ZNF655 ZNF662 ZNF680 ZNF708 ZNF749 ZNF782 ZNF790 ZNF793 ZNF81 ZNF814 ZNF83 ZNF841 ZNF846 ZNF879 ZNF891 ZNHIT6 ZRANB3 ZSCAN30 ZSCAN31 ZSWIM1 ZSWIM5 ZW10
